Paper: PMC4809432
Source: Rummagene, which extracts columns of genes from supplementary tables. Genes are given as human symbols even where the study used another organism, and not in the table's order.

Column: NIHMS739604-supplement-S__Table-2.xls-Sheet1-Unnamed_1
Caption: provided in Table 1 and a complete list of upregulated genes is provided in **Supplementary Table 2**
Genes (1046): ABCA1 ABCC4 ABCF2 ABHD13 ABL2 ABTB2 ACAD11 ACAN ACER3 ACKR1 ACTA1 ADAM12 ADAMTS14 ADAMTS2 ADAMTS9 AFF1 AHCTF1 AJUBA AKAP13 ALDH5A1 AMER2 AMIGO2 ANGPT2 ANKH ANKMY1 ANKRD45 ANOS1 ANTXR1 ANXA9 AP3B1 APC APEH APLF APOBEC3B ARHGAP31 ARHGAP35 ARHGAP39 ARHGEF6 ARID4A ARID5B ARL13B ARL14EP ARL15 ARL5B ARL6 ARMC9 ARRDC3 ARSI ASAP1 ASH1L ASPN ATAD2 ATAD5 ATF7IP ATL2 ATP11A ATP13A3 ATP1B3 ATP8B4 ATXN3 AURKB AVL9 B3GNT4 B4GALT6 BACH2 BAIAP2L2 BATF3 BBS5 BBS7 BCL2L11 BICD1 BMP1 BMP2K BMP8A BMP8B BMPR2 BPNT2 BRAP BRCA2 BRD4 BRSK2 BRWD3 BTNL9 C12orf42 C18orf54 C1orf216 C2CD3 C3orf62 C5AR1 C5orf24 C5orf34 C6orf15 C8orf34 C9orf72 CACNA1B CACNA2D1 CACNG6 CACNG7 CALCRL CALD1 CALHM1 CALHM5 CAMK1D CAMK1G CAMKK1 CAMSAP1 CAND1 CARD14 CARF CASD1 CATSPER1 CAV2 CBLL1 CBX5 CBX8 CCDC138 CCDC15 CCDC57 CCDC82 CCDC88A CCN4 CCR1 CCSAP CCT5 CD19 CD34 CD84 CD86 CDCA4 CDH13 CDH24 CDH3 CDK9 CELF6 CELSR2 CELSR3 CEMIP CENPF CENPI CENPL CENPN CENPP CENPW CEP152 CEP20 CEP41 CEP57 CEP72 CEP89 CEP97 CERCAM CFAP251 CFAP44 CFAP92 CHD9 CHRDL2 CHRNB3 CHSY3 CKLF CLBA1 CLDN1 CLDN12 CLDN14 CLDN4 CLDN6 CLEC18A CLEC2D CLEC4A CLRN3 CMTM3 CNOT6 CNOT6L CNST CNTN2 COA1 COG3 COL11A2 COL12A1 COL1A1 COL1A2 COL3A1 COL4A1 COL4A2 COL5A1 COL5A2 COL5A3 COL8A1 COLGALT1 COMP CORIN COX6B2 CPAP CPED1 CPLANE2 CPNE9 CPSF6 CRABP2 CRCP CRIM1 CRIP3 CRKL CRMP1 CRYBG2 CSF1 CSGALNACT2 CSNK1G1 CSPP1 CTHRC1 CTSB CTSC CTSL CUL3 CXCR2 CYP27B1 CYSLTR2 DAGLA DBF4 DCAF4L2 DCBLD1 DCLRE1B DCP2 DDI2 DDIAS DDX6 DENND5B DGKA DIAPH3 DIP2A DIPK2A DIPK2B DIS3L2 DKK2 DLGAP4 DMXL2 DNAAF4 DNAAF8 DNAI3 DNAI4 DNAJC18 DNAJC21 DOCK11 DOCK4 DOCK5 DOK5 DPH6 DPY19L1 DPYSL3 DRAM1 DSCC1 DSTYK DTWD2 DUSP1 DUSP18 DYNC1I1 DYNLT5 E2F6 EAF1 ECT2 EDC3 EDDM3B EGLN1 EGR3 EID2B EIF2A EIF2AK1 ELAVL2 ELAVL4 ELK1 ELN ELOVL4 EME2 EMILIN2 ENPEP ENTPD1 ENTREP3 EOGT EPHA1 EPM2AIP1 ERC1 ERCC8 ERF ESF1 ESM1 ETS1 ETV1 ETV4 EVC EXOC5 EXT1 F2R F2RL2 F8 FAM124B FAM13B FAM8A1 FANCB FANCD2 FANCI FAP FAR2 FAS FBXL4 FBXO15 FBXO22 FBXW8 FCAR FCGR2A FCHO1 FCHO2 FEM1B FGD6 FGF7 FGFBP3 FIGNL1 FILIP1 FITM1 FITM2 FJX1 FKBP14 FKBP1A FLVCR2 FMO1 FMO2 FNDC1 FOXC1 FOXD2 FOXN1 FPR3 FSCN3 FSHR FXYD5 FZD2 GABRA1 GAD1 GAPT GAREM2 GAS2L3 GAS7 GATAD2B GATC GCH1 GIGYF1 GINS1 GINS4 GIPC1 GIT1 GJB3 GJC1 GJD2 GK GK5 GM2A GNA14 GNA15 GNAL GNB4 GOLGA6L2 GOLM2 GOLT1B GON4L GPAT2 GPATCH2L GPCPD1 GPR157 GPR19 GPR3 GPR63 GPRIN1 GREM1 GRID1 GRK3 GRPEL2 GTF3C2 GTF3C4 GXYLT1 H2AC6 H3C7 H4C1 HAND1 HASPIN HAUS5 HAVCR2 HBE1 HBS1L HCFC1 HCN3 HDAC6 HDX HECW2 HEG1 HELB HES2 HEYL HGF HIF3A HMCN1 HMGA2 HNF4G HOOK3 HOXA9 HOXB13 HOXB9 HOXC9 HOXD1 HOXD3 HPSE HRH1 HSPA14 HSPB1 HSPB3 HTRA3 HUS1 HYCC1 ICAM5 IER5L IFIT2 IFITM2 IFT56 IGF1 IGF2BP3 IKBIP IL13RA2 IL17A IL22RA2 IL23R IL2RA IL2RB IL36R IL3RA ING3 INHBA INPP4A INTS2 INTS7 IPO9 ISG15 ITGA1 ITGA11 ITGA2 ITGB8 ITGBL1 ITPKB JAG2 JOSD1 KALRN KATNBL1 KAZN KCNA2 KCNE5 KCNH4 KCNIP2 KCNJ5 KCNV2 KCTD12 KCTD17 KCTD21 KIAA1549L KIAA1586 KIF13A KIF18A KIF26B KIF2B KIF3C KIF4A KIF5A KIRREL1 KIZ KLC1 KLF17 KLHDC7B KLHL18 KLHL7 KLK8 KLRG2 KNL1 KPNA5 KRIT1 KRT16 KRT8 KRTAP4-5 L3HYPDH LANCL2 LARP4 LCORL LDHA LDLRAD4 LGALS8 LGR6 LHFPL2 LHX6 LIF LIG4 LILRA2 LILRA3 LILRA4 LIM2 LIN54 LINS1 LIPG LNPEP LNPK LOXL3 LPCAT1 LPCAT2 LPGAT1 LRAT LRCH3 LRFN4 LRP8 LRRC37A3 LRRC57 LRRC58 LRTOMT LSM14B LUZP1 LYPD5 LYSMD3 LZTS1 MACC1 MAGEL2 MALT1 MAML2 MAP3K7CL MAP4K4 MAPDA MAPK12 MAPK14 MAPK8 MAPRE2 MARS2 MARVELD3 MASTL MATN1 MAX MBD5 MC1R MCM8 MCPH1 MCTP1 MCTP2 MDK MDN1 MEOX1 MEST METTL25 METTL27 METTL4 MEX3A MEX3B MEX3C MFAP2 MICB MINDY4 MLH3 MMP11 MON2 MPPE1 MPPED2 MPZL1 MRC2 MROH1 MS4A12 MSC MSL3 MSN MSR1 MSX1 MTHFD1L MTMR14 MTSS2 MUC3B MYCT1 MYO1B MYO1D MYOF NAA15 NABP1 NAGA NAIP NAP1L3 NAV1 NAV2 NCAN NCBP3 NDP NEB NECTIN1 NEDD1 NEIL2 NEIL3 NEK2 NEMP1 NETO2 NFE2L3 NID2 NKAIN4 NKX3-2 NLN NLRC4 NLRP12 NOD1 NOTCH1 NOX4 NPHP4 NR2C1 NR6A1 NRF1 NRN1L NSF NSMF NSUN3 NT5DC3 NTM NTSR1 NUB1 NUDCD1 NUP58 OAZ3 OCM2 ODF2L OLFML2B OLIG1 OLIG3 ONECUT2 OR1L3 OR51E1 OR7D4 OSCAR OSM OSR2 OSTM1 OTUD7B P2RY6 P4HA3 PADI2 PANX1 PAPLN PAPOLG PARP11 PASK PBRM1 PCDH1 PCDH17 PCDHB12 PCDHB14 PCDHB2 PCDHB8 PCDHB9 PDE4D PDK3 PDP1 PDPN PDZD4 PFAS PFKFB3 PGAP1 PGBD1 PGM2L1 PGS1 PHIP PHTF1 PHTF2 PIANP PIGU PIGW PIK3AP1 PIK3CD PIK3R3 PINX1 PKD1L2 PKD2 PKD2L1 PLA2R1 PLEKHG1 PLEKHG4 PLGLB1 PLK4 PLPP4 PLPPR4 PLXDC1 PLXDC2 PLXNC1 PMEPA1 PMFBP1 PNMA2 PNMT PNPLA8 PNPO PODNL1 POGLUT2 POLE2 POLQ POLR1E POLR3G POM121L12 POP1 POU5F2 PPARA PPFIA1 PPFIA3 PPM1A PPM1F PPME1 PPP2R5C PRIM2 PRKDC PROX1 PRR5L PRRG1 PRRX1 PRXL2B PRXL2C PSEN2 PSG11 PSG2 PSORS1C2 PTGFRN PTPN11 PTPRE PTPRG PTPRO PYCARD RAB23 RAB38 RABIF RABL2A RAD51AP1 RAD51D RAI14 RALGAPA1 RAMP2 RAPGEF5 RAPH1 RARRES1 RASA2 RASAL2 RBBP5 RBM15B RBM43 RBMS1 RBPMS RCN3 RELL2 RERE REST RFX3 RGPD1 RGS16 RGS17 RHEB RIC1 RIC8B RIMKLA RIMS1 RIPOR3 RLN2 RNASE2 RNF166 RNF182 RNF216 RNF24 RNFT2 RPGRIP1L RPL31 RPL36A RRAGB RRAGD RTKN2 RUFY2 RUNX1 S1PR5 SACK1D SACS SALL4 SAMD15 SAMD3 SAMD4A SAMD8 SAMHD1 SANBR SCAI SCAMP1 SCARF2 SCN4A SDS SEC24A SEC61A2 SEMA4F SEMA6A SENP3 SENP5 SERPINB5 SERPINE1 SERPINH1 SFMBT2 SFRP4 SFXN3 SGIP1 SGO2 SGPL1 SGTB SH3PXD2A SH3PXD2B SHANK1 SIGLEC6 SIKE1 SIRPA SKA1 SLC11A1 SLC12A9 SLC16A6 SLC1A3 SLC24A1 SLC25A37 SLC25A51 SLC2A1 SLC2A13 SLC2A14 SLC2A3 SLC2A9 SLC35D4 SLC35G2 SLC35G5 SLC37A3 SLC39A1 SLC39A12 SLC5A3 SLC60A2 SLC6A13 SLC7A6 SLC7A7 SLC9B2 SLCO2B1 SLCO3A1 SLFN12 SMCHD1 SMG1 SNAI1 SNRK SNX1 SOCS4 SOX1 SOX12 SP1 SPACA1 SPAG9 SPARC SPAST SPATA31E1 SPDYE1 SPDYE2 SPG11 SPHK1 SPIN3 SPOCK1 SPP1 SPRR2G SPTLC1 SRF SRGAP1 SRGAP2C SRPX2 SSH1 SSH2 SSTR1 STAMBP STEAP4 STIL STIM2 STK38L STK4 STRN STX11 STX16 STXBP1 STXBP5 STXBP5L STYX SUFU SULF1 SULT1A3 SYT6 TACR1 TAF13 TAF4B TAF5 TAFA5 TAS2R14 TBC1D12 TBC1D16 TBC1D24 TBC1D5 TBC1D8B TBL1XR1 TCHH TCP11L1 TDRKH TES TET3 TFAP2C TFDP2 TFEC TGFB1 TGFB2 TGFBI TGFBR1 THBS1 THBS2 THBS4 THSD4 THSD7A THSD7B TICRR TIGAR TIMP1 TLK2 TLR4 TLR6 TM4SF18 TM4SF19 TMED4 TMEM121B TMEM158 TMEM17 TMEM217 TMEM26 TMEM44 TMEM67 TMEM72 TMEM81 TMEM86A TMEM95 TMSB15A TNFRSF11B TNFRSF12A TNFSF4 TNFSF9 TP53I11 TP53TG3 TPCN1 TPTE TRAF3 TRAM2 TRANK1 TREM1 TREM2 TRIM15 TRIM29 TRIM37 TRIM65 TRIO TRMT1L TRMT6 TSPAN14 TSPAN9 TSR1 TTL TTLL11 TTYH2 TUBB3 TUBB8 TULP3 TVP23B TWSG1 TXLNG TXNL4B UBA6 UBE3C UBXN2A UEVLD UGGT2 UHMK1 ULK4 UPP1 USB1 USP15 USP31 USP45 VANGL1 VASH1 VIL1 VIPR2 VMA21 VMO1 VWA1 WDR76 WDR82 WFDC5 WNK1 WNT1 WNT11 WNT3 WWC2 XRN1 XYLT1 YLPM1 ZBTB39 ZBTB46 ZC3H12D ZC3H7A ZC3HAV1 ZCCHC4 ZDHHC21 ZDHHC9 ZEB1 ZFP14 ZFP37 ZFP41 ZFR2 ZIK1 ZIM2 ZMAT3 ZMYM1 ZMYM6 ZNF121 ZNF17 ZNF2 ZNF22 ZNF234 ZNF239 ZNF273 ZNF275 ZNF282 ZNF35 ZNF354A ZNF366 ZNF423 ZNF43 ZNF451 ZNF484 ZNF485 ZNF518B ZNF525 ZNF541 ZNF547 ZNF551 ZNF597 ZNF615 ZNF623 ZNF641 ZNF695 ZNF778 ZSCAN25 ZSWIM1 ZSWIM3 ZXDC

Column: nihms739604.nxml--Gene_Symbol
Caption: study. A partial list of novel genes upregulated in gastric cancer is provided in **Table 2**  A partial list of novel genes upregulated in gastric adenocarcinomaCLRN3SFRP4SPOCK1P4HA3TMEM158CHRDL2GREM1ASPNASH1LDOCK4HOXA11SPPAPDC1ADPYSL3COMPLPPR4
Genes (14): ASH1L ASPN CHRDL2 CLRN3 COMP DOCK4 DPYSL3 GREM1 P4HA3 PLPP4 PLPPR4 SFRP4 SPOCK1 TMEM158

Column: NIHMS739604-supplement-S__Table-3.xls-Sheet1-Unnamed_1
Caption: 4-fold, respectively. A complete list of genes downregulated in gastric cancer is provided as **Supplementary Table 3**
Genes (659): AAK1 ABCB5 ABCC6 ABL1 ACADL ACAP3 ACSBG2 ACSM1 ACSM2A ACTL6B ADAM11 ADAMTS13 ADAMTS17 ADAMTSL1 ADARB2 ADCY1 ADGRA1 ADGRG2 ADH7 ADHFE1 ADRA1B ADRB1 AGRP ALDH6A1 ALPL AMPH ANKAR ANKLE1 ANKRD53 APOBEC2 AQP4 ARHGDIG ARHGEF37 ARHGEF4 ARID1A ARL8A ARMC3 ARR3 ASB1 ASB4 ASCL2 ASCL3 ASTN2 ASXL3 ATCAY ATP2B2 ATP4A ATP4B ATP8B2 AUH AWAT1 B3GALT2 B3GAT1 B4GALNT1 B4GALNT4 BARHL2 BAX BCAM BCL2 BEX5 BMP1 BORCS6 BTBD9 C11orf16 C16orf54 C16orf89 C1QL2 C1orf226 C1orf53 C3orf18 C4orf17 C5orf52 C6orf52 C6orf58 C7orf33 CA14 CA4 CA5A CACNA1A CACNG2 CACNG5 CADM4 CAMK2B CAMKK1 CARNMT1 CARNS1 CASZ1 CBS CBX2 CC2D1A CCDC27 CCDC57 CCDC62 CCDC88C CCKBR CCR1 CCR10 CD177 CD7 CDC14B CDK11A CELA2B CER1 CES3 CES4A CFAP126 CFAP74 CFHR2 CHAD CKB CKM CKMT2 CLCA4 CLDN19 CLEC4M CLIP3 CLUL1 CLYBL CMTM4 CMTR1 CNGA1 CNTD1 COL25A1 COL26A1 COL4A5 COMMD5 COPS9 CRB1 CRISP1 CRTC1 CRYAA CRYGC CSH1 CSH2 CSHL1 CSN3 CSPG5 CT47A11 CT47B1 CTNND1 CTRB1 CTRL CTXN1 CWH43 CXorf51A CXorf58 CYB5R1 CYFIP2 CYLC2 CYP11A1 CYP2C8 CYP2F1 CYP3A43 DBH DCAF12L1 DEFA1 DEFB125 DEPTOR DERL3 DGKD DHRS7C DIRAS1 DKK3 DKK4 DLGAP1 DLK1 DLK2 DLX5 DMRTA1 DNAH9 DNHD1 DPT DRC2 DRD5 DSPP DYRK1B E4F1 ECHDC2 EEF1A1 EIF1 ELL2 ELOA ENPP4 ENTREP1 EPCIP EPHA5 EPHB4 EPHB6 EPM2A ERICH3 ERO1B ERVW-1 ESRRG F13B FAM13B FAM163A FAM178B FAM3A FBF1 FBP2 FBXW7 FCRL3 FERD3L FERRY3 FEZF2 FGA FGF13 FGF19 FGF22 FGF4 FGF5 FGF8 FHAD1 FLACC1 FLG FOXA2 FOXB1 FOXP3 FOXP4 FOXR1 FRAT1 FSIP1 GABRG2 GABRR2 GALNT9 GAMT GARIN2 GARIN3 GARIN4 GAS2L2 GDF5 GFRA2 GFRAL GH1 GHRHR GLIPR1L1 GLRA2 GLUL GMPR GNAT1 GNAZ GNG7 GOT1L1 GPER1 GPR132 GPR146 GPR155 GPR45 GPR62 GPR87 GPRC5C GPSM1 GPT2 GREB1L GRIA1 GRIA3 GRIN3B GRXCR1 HADH HAP1 HAPLN1 HAS3 HCRT HDAC9 HERPUD1 HGFAC HHIPL2 HIC1 HIF3A HK1 HNF4A HOATZ HOMER2 HOXA6 HOXB3 HOXC4 HOXC5 HOXD12 HPN HS3ST4 HS6ST2 HS6ST3 HSD11B1L HSD17B8 HSFY2 HSPB9 HTR3B HTR5A HYAL1 ICOSLG IFNLR1 IL16 IL31 IL40 INSL3 INTS1 IQCF3 IRF4 IRS2 ITGAD IZUMO4 KANK2 KCNAB3 KCNC1 KCND3 KCNE2 KCNG4 KCNJ16 KCNJ9 KCNK4 KCNQ1 KCP KCTD8 KIF2B KIR3DL1 KIRREL2 KIRREL3 KLC4 KLHL3 KLK14 KLK3 KLK5 KREMEN1 KRT26 KRT73 KRT77 KRTAP2-1 KRTAP7-1 KY LAT2 LENG9 LHX9 LIFR LIMD1 LIPF LMF1 LMTK2 LPCAT1 LRAT LRGUK LRIG1 LRRC15 LRRC18 LRRC46 LRRC4B LRRC8D LY6G6F LYPD4 LYZL2 MAGI1 MAGIX MAL MAP7D2 MAPK15 MBD3L2 MBP MCCC1 MCCD1 ME3 MEPE MFSD12 MGAT3 MGAT5B MINDY1 MKNK2 MMP19 MOB1A MOGAT1 MPZ MRGPRX3 MT-ND3 MT1M MTA1 MTURN MUC5B MUC6 MYADML2 MYCBPAP MYH7B MYL1 MYO15A MYO18B MYOZ1 MYRIP MYT1L NCOR1 NDRG2 NETO1 NFATC2 NFE2L1 NKPD1 NKX6-1 NLRP12 NMRK2 NT5M NTN1 NTSR2 NUCB2 OPA3 OPRL1 OR12D2 OR2H1 OR3A1 ORAI2 OTOGL P2RX2 P2RX6 P2RY4 PADI1 PAIP2B PAQR7 PAX8 PCDH15 PCK1 PDE1B PDE6C PDGFD PDIA2 PDILT PELI2 PES1 PEX7 PGA3 PGAM2 PGC PGRMC2 PHF2 PHYHD1 PIAS4 PINK1 PIWIL3 PKD1L2 PKLR PKN3 PLIN5 PLPP6 PLPPR2 PLPPR5 PLXNA3 PMM1 PNPLA1 PNPLA7 POU1F1 POU3F1 PPEF2 PPP1R9A PPP2R3A PRDM16 PRKAG2 PRND PRNP PROZ PRR21 PRSS53 PRSS54 PRX PSG9 PTPRCAP PTPRN RAG1 RANBP3L RAP1GAP RAP1GAP2 RAPSN RASSF8 RAX RBM33 RBM38 RCVRN REM2 RESP18 RFX4 RGN RHBG RHCG RHOXF1 RNF112 RORB RPAP2 RPL11 RPL13 RPL19 RPL23A RPL27A RPL41 RPL7A RPLP1 RPLP2 RPS11 RPS14 RPS17 RPS18 RPS2 RPS27 RPS28 RPS6 RPS8 RREB1 RRM2 RYR1 SAR1B SCG3 SCMH1 SCUBE1 SEC14L3 SEMA3D SERPINA4 SERPINF2 SFTPC SGSM3 SHCBP1L SHH SHISA9 SHOC1 SHOX SIDT2 SIGLEC11 SLC12A3 SLC14A1 SLC1A2 SLC1A4 SLC22A9 SLC23A3 SLC25A4 SLC25A42 SLC26A8 SLC29A3 SLC2A12 SLC2A6 SLC38A3 SLC5A5 SLC60A1 SLC6A11 SLC7A8 SLC9A3 SLCO1A2 SLIT3 SLITRK1 SMCP SMIM11 SMIM14 SMIM29 SNPH SNRPN SNTB1 SNX15 SNX32 SORBS2 SOSTDC1 SOX3 SOX8 SPACA4 SPACA5 SPACDR SPANXN3 SPATA31C2 SPATA9 SPEF2 SPPL2C SPRR4 SPTB SRCIN1 SRMS STX12 STX1B SUCLG2 SUN5 SYCN SYCP2L SYNGR1 SYNJ2 TACC2 TAF8 TAS1R1 TAS2R38 TBC1D14 TBC1D25 TBC1D26 TBX5 TEF TEKTIP1 TEX38 TFAP2D TGM5 THOC6 TICAM1 TIMP2 TINAGL1 TIPE3 TLR9 TM7SF2 TMC2 TMCO5A TMED6 TMED8 TMEM132B TMEM132D TMEM161B TMEM229A TMEM8B TMPRSS11A TMPRSS11D TMT1A TNFRSF13B TNFRSF8 TNFSF8 TNP1 TOX3 TP73 TPCN2 TPD52L1 TPT1 TPTE2 TRIM4 TRIM5 TRIM74 TRIM8 TRIML1 TRIOBP TRMT44 TRPM3 TRPM6 TRPM8 TRPV3 TTBK2 TTC29 TTLL1 TULP2 TUSC3 TXNRD2 UBC UBL3 UGT3A1 UNKL UROC1 USP3 USP46 USP53 USP6 UTF1 UTS2R VASH2 VSTM2B VSX1 VWA5B2 VWC2L WNK2 WNK3 WNT6 XAGE5 XK YLPM1 ZBTB43 ZBTB46 ZBTB7C ZMIZ2 ZNF341 ZNF367 ZNF467
